Paper: PMC12903084
Source: Rummagene, which extracts columns of genes from supplementary tables. Genes are given as human symbols even where the study used another organism, and not in the table's order.

Column: mmc2.xlsx-sheet1-your_genelist_input
Genes (196): ABRACL, ABTB2, ACTR3B, AKAP5, AMMECR1, ARAP3, ARL4D, ARX, B3GAT2, BCL11B, BRINP2, CAMK2A, CAMK2N1, CAMKV, CAP2, CCND2, CCSER1, CDCA7L, CDKN2C, CHCHD4, CHRDL1, CNNM1, CNTLN, CNTN1, CNTNAP2, COL25A1, COL9A1, CPNE4, CREB5, DENND1B, DLG2, DLX1, DLX2, DLX5, DLX6, DOK5, DOK6, DYNC1I1, EFNB2, EFR3B, EIF4E3, ELAVL4, EML1, EMX1, EOMES, EPB41L3, ESRRG, FABP5, FABP7, FAM181B, FAR2, FBXO32, FEZF1, FGF12, FUT4, FUT9, FZD5, FZD8, GABRA5, GABRB2, GALR1, GAREM2, GAS7, GPC6, GPR85, GRIA3, GRIP2, GRM5, GSX2, GUCY1A1, HS3ST1, HS6ST2, ICA1L, IFI44L, IGSF11, IGSF21, IGSF9, IL33, IQGAP2, ISL1, ISLR2, ITGAV, JPH1, KBTBD11, KCNA5, KCNJ10, KCNN3, KCNQ3, KLF3, LAMA3, LDB2, LHX2, LIX1, LMTK1, MACROD2, MAL2, MAMLD1, MEIS2, MOB3B, MPPED1, MPPED2, NBPF9, NCAM2, NDP, NECAP1, NEDD4, NEK6, NENF, NEUROD2, NEUROD6, NFIA, NIPAL3, NLGN1, NOL4, NPAS2, NR2E1, NTRK3, NTS, OAF, OPCML, PAX6, PDE1A, PLAAT1, PLEKHA2, PLPPR4, PLXDC2, PLXND1, PPP2R2C, PRDM16, PRDM8, PREX1, PRKCB, PRKD1, PTP4A3, PTPN5, PTPRZ1, PXDN, RAB26, RBP1, RCAN1, RIMKLA, ROBO2, RORB, RRAS2, SALL1, SALL3, SCARA3, SCG2, SCGN, SEL1L3, SEMA3A, SEMA3C, SEMA5A, SFRP1, SH3GL2, SHB, SHISA2, SHTN1, SIX3, SLC17A7, SLC1A5, SLC9A2, SLCO4A1, SLCO5A1, SLITRK4, SMARCA2, SNCA, SORL1, SOX5, SOX6, SP8, SP9, SPOCK1, SPOCK2, SST, SSTR2, SYNE1, SYNE2, SYNPR, SYT10, SYT6, TANC2, TENM4, TFAP2C, TIFA, TLE4, TP53I11, TRMT9B, TSHZ1, TSPAN7, VAX1, VCAM1, VOPP1, VSNL1, WIPF3, ZDHHC23

Column: mmc2.xlsx-sheet1-gene_hgnc_id; mmc2.xlsx-sheet1-gene_symbol
Genes (54): AKAP5, CAMK2A, CAMKV, CAP2, CNTN1, CNTNAP2, CPNE4, DLG2, EFNB2, ELAVL4, EPB41L3, FABP5, FZD5, FZD8, GABRA5, GABRB2, GPC6, GRIA3, GRIP2, GRM5, GUCY1A1, IGSF11, IGSF21, IGSF9, KCNQ3, MAL2, NCAM2, NECAP1, NEDD4, NLGN1, NTRK3, OPCML, PLPPR4, PLXND1, PRKCB, PTPRZ1, RAB26, ROBO2, SCG2, SEMA3A, SH3GL2, SLC17A7, SLITRK4, SNCA, SPOCK1, SST, SYNE1, SYNPR, SYT10, SYT6, TANC2, TENM4, TSPAN7, WIPF3
